Source: Rummagene, which extracts columns of genes from supplementary tables. Genes are given as human symbols even where the study used another organism, and not in the table's order.

Genes (11): CCR8 CD4 CD74 CD8A CTLA4 ICOS IL7R PTPRC TIGIT TNFRSF18 TNFRSF4
Column: 41467_2024_47981_MOESM1_ESM.pdf-21-Unnamed_1

Genes (6): CCR8 CTLA4 ICOS TIGIT TNFRSF18 TNFRSF4
Column: 41467_2024_47981_MOESM4_ESM.xlsx-Fig-2E-Unnamed_0

Genes (124): ABCA13 ACTA1 ANKRD30BL AQP4 ATP8A2 BNC1 BTNL8 C1QTNF7 CCDC8 CD74 CFHR3 CGB7 CHST3 CHST6 COL11A2 COL4A5 COL6A5 CYBB CYP4F8 DLGAP2 DSG1 EGR2 ENAM ENPP1 FAM90A24 FBRSL1 FCGR1A FHAD1 FOXC2 FOXL1 G6PC1 GJA8 GOLGA6B GOLGA8O GOLGA8T GPR20 GRIN2B GRXCR1 HBD HEPACAM HLA-C HRNR ISX ITGA9 KCNJ12 KIF17 KRT16 KRT24 KRT34 KRT4 KRT76 KRTAP10-8 KRTAP4-11 LCE1B LGALS13 LGR5 LHX9 MAP7D1 MGAM2 MSRB3 NLRP12 NME8 NPDC1 NTRK3 OPN1LW OPN1MW2 OPTC OR4C6 OR5T3 OR8G1 PABPN1 PAX2 PCDH19 PCDHA3 PCDHA4 PCDHA5 PCDHB10 PCDHB5 PCDHB8 PDE8B PGK2 PLA2G7 PON1 PPARGC1A PPP1R9A PRKCG PROS1 PSG11 PSG8 PTH SBSN SCN9A SERPINA9 SHANK2 SHROOM3 SIX2 SLC22A12 SLC34A1 SLC34A2 SLC7A10 SMOC1 SOBP SPATA31A6 SV2B SYNPO TCF4 TGIF2LX TJP1 TLR4 TMEM37 TNR TRIM48 TRIM49 TTR TUBB2A TXNDC2 UGT1A1 USP17L4 USP6 VCX3B VSTM2A ZFHX4 ZNF479 ZNF555
Column: 41467_2024_47981_MOESM4_ESM.xlsx-Fig-6A-B-C-S6F-Unnamed_0

Genes (127): ABCA13 ACTA1 ANKRD30BL AQP4 ATP8A2 BNC1 BTNL8 C1QTNF7 CCDC8 CD74 CFHR3 CGB7 CHST3 CHST6 COL11A2 COL4A5 COL6A5 CYBB CYP4F8 DLGAP2 DSG1 EGR2 ENAM ENPP1 FAM90A24 FBRSL1 FCGR1A FHAD1 FOXC2 FOXL1 G6PC1 GJA8 GOLGA6B GOLGA8K GOLGA8O GOLGA8T GPR20 GRIN2B GRXCR1 HBD HEPACAM HLA-C HRNR ISX ITGA9 KCNJ12 KIF17 KRT16 KRT24 KRT34 KRT4 KRT76 KRTAP10-8 KRTAP4-11 LCE1B LGALS13 LGR5 LHX9 LOC101929773 MAP7D1 MGAM2 MSRB3 NLRP12 NME8 NPDC1 NTRK3 OPN1LW OPN1MW2 OPTC OR4C6 OR5T3 OR8G1 PABPN1 PAX2 PCDH19 PCDHA3 PCDHA4 PCDHA5 PCDHB10 PCDHB5 PCDHB8 PDE8B PGK2 PLA2G7 PON1 PPARGC1A PPP1R9A PRKCG PROS1 PSG11 PSG8 PTH SBSN SCN9A SERPINA9 SHANK2 SHROOM3 SIX2 SLC22A12 SLC34A1 SLC34A2 SLC7A10 SMOC1 SOBP SPATA31A6 SV2B SYNPO TCF4 TGIF2LX TJP1 TLR4 TMEM37 TNR TRIM48 TRIM49 TTR TUBB2A TXNDC2 UGT1A1 USP17L4 USP17L8 USP6 VCX3B VSTM2A ZFHX4 ZNF479 ZNF555
Column: 41467_2024_47981_MOESM4_ESM.xlsx-Fig-6A-B-C-S6F-Unnamed_29

Genes (5): CCR8 CTLA4 ICOS TNFRSF18 TNFRSF4
Column: 41467_2024_47981_MOESM4_ESM.xlsx-Fig-S3D-Unnamed_1

Genes (120): ABCA13 ACTA1 AQP4 ATP8A2 BNC1 BTNL8 C1QTNF7 CCDC8 CFHR3 CGB7 CHST3 CHST6 COL11A2 COL4A5 COL6A5 CYBB CYP4F8 DLGAP2 DSG1 EGR2 ENAM ENPP1 FAM90A24 FCGR1A FHAD1 FOXC2 FOXL1 G6PC1 GJA8 GOLGA6B GOLGA8K GOLGA8O GOLGA8T GPR20 GRIN2B GRXCR1 HBD HEPACAM HRNR ISX ITGA9 KCNJ12 KIF17 KRT16 KRT24 KRT34 KRT4 KRT76 KRTAP10-8 KRTAP4-11 LCE1B LGALS13 LGR5 LHX9 LOC101929773 MGAM2 MSRB3 NLRP12 NME8 NTRK3 OPN1LW OPN1MW2 OPTC OR4C6 OR5T3 OR8G1 PAX2 PCDH19 PCDHA3 PCDHA4 PCDHA5 PCDHB10 PCDHB5 PCDHB8 PDE8B PGK2 PLA2G7 PON1 PPARGC1A PPP1R9A PRKCG PROS1 PSG11 PSG8 PTH SBSN SCN9A SERPINA9 SHANK2 SHROOM3 SIX2 SLC22A12 SLC34A1 SLC34A2 SLC7A10 SMOC1 SOBP SPATA31A6 SV2B SYNPO TCF4 TGIF2LX TJP1 TLR4 TMEM37 TNR TRIM48 TRIM49 TTR TUBB2A TXNDC2 UGT1A1 USP17L4 USP17L8 USP6 VCX3B VSTM2A ZFHX4 ZNF479 ZNF555
Column: 41467_2024_47981_MOESM4_ESM.xlsx-Fig-S6E-Symbol

Genes (117): ABCA13 ACTA1 AQP4 ATP8A2 BNC1 BTNL8 C1QTNF7 CCDC8 CFHR3 CGB7 CHST3 CHST6 COL11A2 COL4A5 COL6A5 CYBB CYP4F8 DLGAP2 DSG1 EGR2 ENAM ENPP1 FAM90A24 FCGR1A FHAD1 FOXC2 FOXL1 G6PC1 GJA8 GOLGA6B GOLGA8O GOLGA8T GPR20 GRIN2B GRXCR1 HBD HEPACAM HRNR ISX ITGA9 KCNJ12 KIF17 KRT16 KRT24 KRT34 KRT4 KRT76 KRTAP10-8 KRTAP4-11 LCE1B LGALS13 LGR5 LHX9 MGAM2 MSRB3 NLRP12 NME8 NTRK3 OPN1LW OPN1MW2 OPTC OR4C6 OR5T3 OR8G1 PAX2 PCDH19 PCDHA3 PCDHA4 PCDHA5 PCDHB10 PCDHB5 PCDHB8 PDE8B PGK2 PLA2G7 PON1 PPARGC1A PPP1R9A PRKCG PROS1 PSG11 PSG8 PTH SBSN SCN9A SERPINA9 SHANK2 SHROOM3 SIX2 SLC22A12 SLC34A1 SLC34A2 SLC7A10 SMOC1 SOBP SPATA31A6 SV2B SYNPO TCF4 TGIF2LX TJP1 TLR4 TMEM37 TNR TRIM48 TRIM49 TTR TUBB2A TXNDC2 UGT1A1 USP17L4 USP6 VCX3B VSTM2A ZFHX4 ZNF479 ZNF555
Column: 41467_2024_47981_MOESM4_ESM.xlsx-Fig-S6E-Id

Paper: PMC11068745
